Paper: PMC8732329
Source: Rummagene, which extracts columns of genes from supplementary tables. Genes are given as human symbols even where the study used another organism, and not in the table's order.

Column: can-21-1207_supplementary_tables_s1-s12_suppst1-st12.xlsx-S1-Table_S1_Signatures_for_breast_cancer_related_genes_considered_in_this_study
Caption: Supplementary Tables S1-S12  Click here for additional data file
Genes (398): ABAT, ABCB1, ABCC8, ACADSB, ACOX2, ACTB, ACTR3B, ADCY1, ADHFE1, ADIRF, ADM, AK8, AKR7L, ALDH1A1, AMH, AMHR2, ANGPTL4, ANLN, APBB2, APH1B, AQP5, AR, ATAD2, AURKA, AURKB, AXL, BAG1, BBOF1, BCL2, BIRC5, BLK, BLVRA, BMERB1, BMP2, BOP1, BRCA1, BTG2, BTG3, BUB1, C1QTNF3, C4A, C8orf33, CACNB3, CAPN13, CAPN9, CASKIN1, CAV1, CCL7, CCNA2, CCNB1, CCNB2, CCND1, CCNE1, CCR3, CD19, CD2, CD24, CD274, CD28, CD3E, CD3G, CD4, CD6, CD68, CD84, CD8A, CD96, CDC20, CDC25B, CDC25C, CDC45, CDC6, CDCA5, CDCA7, CDCA7L, CDCA8, CDH1, CDH3, CDK1, CDKN1A, CDKN3, CELSR1, CENPA, CENPF, CENPN, CEP55, CKS1B, CLDN3, CLDN4, CLDN7, CLTC, CMC2, CMYA5, CRMP1, CRYAB, CRYBB2, CTSV, CXCL13, CXCL5, CXCR2, CXCR4, CXXC5, CYBB, CYP19A1, CYP27A1, CYP2D6, CYP3A4, CYP3A5, CYP4B1, CYP7B1, DAPK1, DDB2, DDIT4, DDR1, DEPDC1, DLGAP5, DNAAF1, DNAAF19, DNM2, DOCK3, DSP, DTX3, ECE2, EFHD1, EGFR, ELOVL2, EMP3, EPCAM, ERBB2, ERBB3, ERBB4, ESR1, ESRP1, EVI2A, EXO1, EZH2, F11R, F7, FABP5, FAM177A1, FANCA, FBN1, FBXL6, FCRL2, FGFR4, FLVCR2, FMNL2, FMO5, FN1, FNBP1, FOXA1, FOXC1, FOXC2, FOXM1, FOXP3, FPR2, FSCN1, FUT8, GAL, GALT, GAPDH, GASK1B, GATA3, GCNT2, GFRA1, GGH, GNG11, GPR160, GRB7, GRHL2, GSTP1, GSTT2, GTSE1, GUCA1A, GUSB, GZMM, HGH1, HJURP, HLA-DOB, HPN, HPRT1, HRC, ICOS, IDO1, IFRD1, IGF2BP2, IGF2BP3, IL1B, IL2RB, IL5RA, IL6, IL6ST, INAVA, INPP4B, IRS1, ISLR2, ITGB5, JUP, KCNMA1, KCNN4, KDM4B, KIAA0040, KIF23, KIF2C, KIF3A, KIFC1, KIT, KLHDC9, KLHL7, KRT14, KRT17, KRT19, KRT5, KRT8, LCK, LHFPL6, LILRB2, LOX, LRG1, LRP8, MAD2L1, MAF, MAGED2, MAGI2, MAP2K4, MAPT, MARVELD2, MCM10, MCM3, MDM2, MELK, MET, MIA, MINDY1, MKI67, MLPH, MME, MMP1, MMP11, MMP2, MMP3, MND1, MPP1, MRPL19, MRPS17, MS4A1, MSH3, MSR1, MTFR2, MUC1, MYB, MYBL2, MYC, NAT1, NCAPG, NCAPH2, NCS1, NDC80, NDNF, NDRG1, NECTIN2, NECTIN3, NEO1, NFKB1, NLN, NME5, NPEPPS, NR1H3, NT5E, NTN4, NUDT1, NUF2, NXNL2, NXPH4, OCLN, ORC6, P3H1, PCSK6, PDCD1, PDSS1, PDZK1, PFKP, PGAM5, PGK1, PGR, PHGDH, PIK3CA, PIMREG, PINK1, PKIB, PLK1, PLOD1, PNP, POLD1, PPBP, PREP, PRF1, PRRG2, PRRT2, PSMC4, PSPH, PTDSS1, PTEN, PTGDR2, PTGER3, PTGS2, PTPRT, PTTG1, PUF60, RAB25, RAD17, RAD50, RAD54L, RAI2, RB1, RBM24, REEP6, REPS2, RFC4, RIMS4, RNASE4, RNF103, RPLP0, RPS6KB2, RRAGD, RRM2, RSPH1, S100A8, SCGB1D2, SCUBE2, SDCBP, SEC14L2, SEMA3B, SF3A1, SFRP1, SH2B3, SH2D1A, SHCBP1, SHROOM3, SIRPG, SKAP1, SLC16A3, SLC1A2, SLC39A6, SLC52A2, SLC7A5, SMCO4, SNAI1, SNAI2, SNRPD1, SOX10, SPINT1, SPINT2, SQLE, STC2, STK38, SULT1E1, SULT2A1, SYBU, SYT1, TBC1D9, TCEAL1, TFF3, TMEM158, TMEM45B, TMSB15B, TNFRSF17, TNIK, TOP2A, TPX2, TRAF1, TRAT1, TRIP13, TRPC1, TRPM7, TUBA4A, TUBB, TWIST1, TYMS, UBE2C, UBE2T, UCHL1, UGT1A10, UGT1A4, UGT1A8, UGT2B7, ULK1, VAV3, VEGFA, VIM, WDR12, WDR19, XBP1, XCL1, ZAP70, ZEB1, ZEB2, ZG16B

Column: can-21-1207_supplementary_tables_s1-s12_suppst1-st12.xlsx-S2-Table_S2_Predictive_model_details_for_gene_test_sets_across_White_women_WW_and_Black_women_BW
Caption: Supplementary Tables S1-S12  Click here for additional data file
Genes (83): ABAT, ABCC8, AMH, APH1B, AR, AURKA, AXL, BAG1, BLK, C4A, CAPN13, CAPN9, CCNB1, CCNB2, CD3G, CDCA7L, CDKN1A, CDKN3, CENPA, CMC2, CRMP1, DDIT4, DTX3, EFHD1, EGFR, EPCAM, ERBB4, EVI2A, EXO1, FBXL6, FLVCR2, FOXC2, FSCN1, FUT8, GNG11, GPR160, GSTP1, GSTT2, HLA-DOB, IFRD1, IL1B, IL5RA, IL6, KCNMA1, KDM4B, KIF3A, KIFC1, KLHL7, MCM10, MLPH, MMP1, MRPS17, MS4A1, NDC80, NECTIN2, NUDT1, NXNL2, OCLN, PCSK6, PDSS1, PHGDH, PIK3CA, PIMREG, PLK1, PLOD1, PPBP, PRRT2, PTDSS1, PTEN, PTGS2, RBM24, SF3A1, SFRP1, SMCO4, SNAI2, SOX10, SULT1E1, UGT1A10, UGT1A8, VAV3, VIM, XCL1, ZEB2

Column: can-21-1207_supplementary_tables_s1-s12_suppst1-st12.xlsx-S3-Unnamed_1
Caption: Supplementary Tables S1-S12  Click here for additional data file
Genes (57): ACTR3B, ANLN, BAG1, BCL2, BIRC5, BLVRA, CCNB1, CCNB2, CCNE1, CDC20, CDC6, CDH3, CENPF, CEP55, CXXC5, EGFR, ERBB2, ESR1, EXO1, FGFR4, FOXA1, FOXC1, GNG11, GPR160, GRB7, KIF2C, KRT14, KRT17, KRT5, MAPT, MCM10, MDM2, MELK, MIA, MKI67, MLPH, MMP1, MMP11, MYBL2, MYC, NAT1, NDC80, NUF2, ORC6, PCSK6, PGR, PHGDH, PIMREG, PTTG1, RRM2, SFRP1, SLC39A6, TMEM45B, TYMS, UBE2C, UBE2T, VAV3

Column: can-21-1207_supplementary_tables_s1-s12_suppst1-st12.xlsx-S4-Unnamed_0; can-21-1207_supplementary_tables_s1-s12_suppst1-st12.xlsx-S5-Unnamed_0; can-21-1207_supplementary_tables_s1-s12_suppst1-st12.xlsx-S7-Unnamed_0
Caption: Supplementary Tables S1-S12  Click here for additional data file
Genes (7): CCNB2, GNG11, MCM10, MMP1, PCSK6, PIMREG, VAV3

Column: can-21-1207_supplementary_tables_s1-s12_suppst1-st12.xlsx-S9-Unnamed_0; can-21-1207_supplementary_tables_s1-s12_suppst1-st12.xlsx-S10-Unnamed_0; can-21-1207_supplementary_tables_s1-s12_suppst1-st12.xlsx-S11-Unnamed_0; can-21-1207_supplementary_tables_s1-s12_suppst1-st12.xlsx-S12-Unnamed_0
Caption: Supplementary Tables S1-S12  Click here for additional data file
Genes (37): ACTR3B, ANLN, BAG1, BIRC5, BLVRA, CCNB1, CCNE1, CDC20, CDC6, CENPF, CEP55, CXXC5, ERBB2, ESR1, EXO1, FOXA1, FOXC1, GPR160, GRB7, KIF2C, MAPT, MELK, MKI67, MMP11, MYBL2, NAT1, NDC80, NUF2, ORC6, PGR, PTTG1, RRM2, SLC39A6, TMEM45B, TYMS, UBE2C, UBE2T
